Gene lists read by software from the paper's tables and supplementary files (Rummagene). Names were converted to human gene symbols, whatever the organism studied; row order is not kept.

Genes (27): CCL17 MAOA CCL3 CXCR3 IL3 EOMES MATK OSM NKG7 DNAJC12 IRF8 NFIL3 ATP8B4 GZMH TIMD4 BATF3 GZMK SERPINB6 CCL3L3 NPSR1 LTA NAPSA CCL3L1 CCL4L2 IL9 CCL5 PTK2
Column: 12977_2015_Article_226.nxml--Symbol
Caption: Top differentially expressed transcripts (adj. p < 0.05, FC > **2**)  Top down regulated transcripts in CCR4+CCR6+ Th17 vs. CXCR3+CCR6− Th1IL-9GZMKIFN-γCCL5GZMHIL-3NKG7CCL4L2CCL3EOMESCCL3L1CCL3L3NAPSBBATF3NAPSACXCR3MATKOSMIRF8MAOADNAJC12MT1 JNPSR1ATP8B4TIMD4LTASERPINB6PTK2CCL17NFIL3

Genes (1087): EI24 RHPN2 PDF NRP1 SLC31A1 CAVIN4 PON2 TWSG1 STK3 OAS2 HAGHL CREG1 VPS37C SLC7A5 EDARADD SDHAF3 TNPO1 C1QBP CCDC59 CIITA HNRNPA1 POLR1G EBNA1BP2 ASPHD2 TMEM273 PAQR7 LARP1B TUBG1 MRPL2 RRS1 EIF5B NCBP2 IRF4 DNA2 HAX1 RFXAP CASZ1 MCAT MRPL37 PTGER2 BPGM RNF125 CHKA PLAGL2 HBEGF TPI1 EXOSC4 RPS24 ZNF827 ABCE1 BRI3BP PCK2 TNFRSF9 EIF4A1 CSF1R RPS26 MRPS12 RAD50 NAA15 SPRYD7 FILIP1L ZNG1E HYOU1 GUF1 NOS3 URB2 IER3 NOCT PSAT1 MTMR2 CISD1 MTFMT ALG14 RRBP1 EXTL2 NDC1 LRPPRC UTP14A PLCG2 ZPR1 SLC35F3 MRPS26 TUBB3 DHODH ITPRIPL2 GABPB2 TOMM40 HEATR1 THOC6 C5orf34 PUS1 GPR180 POP7 MESP1 SPAG1 SERPINB8 SLC29A1 PLEKHB2 MARS2 EMILIN2 DNAJC11 CSF2 RXRA WDR4 DHRS9 MYO19 RAD51 NOC4L ENOPH1 KHK METTL17 TUBA3D SNX8 ARPC5L ITM2C SRPRB SLC38A5 IFNL1 CBX3 VWCE NEK6 ATP5MC1 JAK2 HNRNPDL DDX31 ZDHHC13 RAD51C MELK CCT6A GINS4 EBP RAB23 TUBB6 TSPAN33 MPHOSPH10 TTC27 TRIAP1 NAF1 LEO1 TFG MATK INO80C UTP15 EXOSC3 PSMD11 NFKBIE LACTB HAUS7 NOTCH1 ARL5A TSPAN3 RTCB SOCS1 NTAQ1 BUD23 CCL3L1 PFKM NFKBIB SDC4 BZW2 ST8SIA4 AGFG1 SLC25A37 SNCA COQ3 TTC4 NSUN2 NOP16 XCL1 CHPF PPAN CDC45 NMD3 RALB RPP30 PGRMC1 WDR41 WDR77 YES1 GCH1 RPL41 ETNK1 SWAP70 DNMT3A PPP1R14C MRPS30 IPO11 FKBP4 UQCRC1 SLC9B2 RCC1 KLC1 DYNLT5 LIG3 IL2RA CCR7 CNOT9 PRSS21 DDX47 PFAS MRPS23 RPL13 MCTP2 C4BPB SLC25A44 CETN3 NPM3 KAT2A GNPTAB EAF2 IL9 SEC61G ADRB2 SNX5 PLEKHN1 AFG3L2 EPRS1 ALDH1B1 TMEM147 MRPS34 ILDR1 SIGMAR1 MRPL4 ELL2 DRG1 MLST8 ANAPC1 GALR2 LARS2 MRPL35 KCTD5 NKG7 TCERG1 ALG3 C3orf52 MTX2 OSBPL10 KRR1 CTPS1 RFLNB FHL2 TPTE2 IMP4 PRELID3A NET1 PA2G4 SLC25A15 TMEM38B ENDOD1 SLC35B1 KNSTRN TFB2M GZMA RSL1D1 NLRP2 RIOX2 SNTB1 ARPC1A P2RX5 FOSL1 PAK1IP1 NUCLEOLIN CPNE8 EXOSC7 PGAM5 CDK5RAP1 GJB6 CENPV FASTKD4 MTHFD1 UBE2T HROB UBQLN1 RCC1L EEF2KMT ZMYND19 ENTR1 RANBP1 PPAT NUP50 CCL3L3 MID2 PDIA6 ATAD3A ATF4 LYRM4 GGCT BATF3 SLC25A19 CDCA7L NANS GFPT1 UQCC1 GFM2 CSNK1G1 IARS1 CDR2L JADE3 ECD GPR160 GNL3 HOPX YWHAE BEND4 FAM89A GZMH DDX56 FBXO22 SEMA4A NCEH1 RIOK1 PEMT CCNC CCT2 ZNF165 RBBP8 RER1 GTPBP3 GPRC5C TARBP2 F12 TARBP1 GSK3B AHCY FANCE DKC1 NSDHL MATR3 CLDND2 TNFSF9 TXNDC17 CCL5 PTK2 B3GALNT1 NUDC FAM86B1 PECAM1 ABHD17C FGFBP2 NAPSA SOCS2 KLHL23 NME1 SLC39A8 GAGE6 MED27 PSPH PARVB GINS2 B3GNT2 MBOAT7 PDIA4 ORC6 GET4 SETBP1 IRAK1BP1 SRSF10 GMPPB SURF6 C3orf18 ALKBH2 POLR2H NFE2L3 CD14 DPAGT1 SRPK1 LRP8 ANKLE1 AFG2B EIF6 ENO3 DPCD FKBP1A DPM2 BRIX1 ADK NUP58 CENPO RFC4 HEMK1 IL1R2 CHCHD6 STIP1 RAD23A FTSJ1 GFOD1 PER2 CCDC85B TUBB2B AEN KIF1B MKKS DYNC2LI1 WARS1 CSNK2A3 STOML2 LPCAT1 NAT10 CHEK1 GATC HEATR3 TUBA1C MAPKAPK3 PSMA1 TIAM2 POLR3G ECE2 VARS2 SERPINB6 IFT56 SLC3A2 GAR1 TNFRSF8 PDXP NUP93 RSRC1 TEX10 DDI2 DUSP2 SOX13 MYDGF PTRH2 MAD2L1 ATP8B4 TUBGCP4 WDR75 KRTAP20-2 SULF2 TEAD4 PTGDR OXCT2 PPP1R14B CCR1 SNAPC4 IL4 CCNH DPH2 MIX23 GART MPDU1 PITRM1 PES1 CCL4L2 LYN GOT1 MRE11 SNRPA1 OASL PPP2R1B EXO1 WFS1 TRNT1 PGAM4 MARCKS IPO7 CCL17 PSMD12 WDR74 LARP1 NDFIP2 DDB1 NOC2L SIPA1L2 ZNF296 NUP35 FASN MCM4 TAGLN3 PIMREG EXOC2 SUV39H1 MAP3K8 ZNF326 GEMIN4 GEMIN5 E2F6 FEN1 RFC2 SPHK1 SELENOI FGR SH2B3 STX3 MTX1 DUSP14 PHB1 ERCC1 GZMK IGF2BP3 HSPH1 NT5DC3 OSM SQLE DTD1 SLC9A7 PGD NEFH LAIR2 YBX3 PSMD14 GOSR2 NUF2 GRPEL1 HSP90AB1 PRMT3 FCER1G RPF2 IL5RA DACT1 EEF1B2 CDCA4 FAM91A1 ARF4 IFRD2 RNFT2 PARVG OGFOD1 HSPA4 ARL2 RRM2B TMEM201 EIF3C SLC39A4 SLC39A14 CDC42 NT5DC2 STAG3 AACS MCM10 CMC1 SPC25 NOC3L HPDL THY1 IFT46 SLC25A11 CD40 PPIL1 TCP1 UAP1 TAF1A LIF DRC9 CAPSL PINX1 ZSCAN9 GNL2 BEND3 CMSS1 PPRC1 TUBB DNAJC12 DCTPP1 ID2 NCALD SNRPD1 WDR5 TRIB3 ABHD10 MRPL46 SORD SNRPB FLOT1 LRR1 CCNE1 CCND3 ALG13 SLC2A6 MT1X SOD2 EEF1E1 TFAM DPH3 GNA11 EIF1AX NUDT3 CDC6 SLC39A1 DNAJA1 CENPI MAOA TYROBP YRDC HNRNPAB RDH10 XBP1 LYPLA1 CSTF2 RCN1 SNRPB2 KIR2DL3 DLL3 NCAPH2 CCDC86 GTPBP4 PRPSAP2 PSMD1 CRLS1 CTU2 TGS1 NDUFAF4 IPO4 PROM1 CACYBP DUSP6 XPOT S1PR5 BAMBI MIEF1 PGM3 TOE1 RRP15 OTUD6B ACTL6A NGDN MTERF3 FAH METTL1 EGFL6 PUM3 MRTO4 TRIP10 C7orf57 YME1L1 POLE2 CALU SLC38A10 PPM1G SAMD3 SHMT2 CXCR3 SCD BNIP1 TIMCC BCS1L PLS1 RRAS2 RPE NABP2 PDCD2L PGAM1 PSMC3IP RBFA GCAT MCM7 RPL29 PLAU LDHA ZNF598 MAPK13 PSMC4 DUS3L TMEM177 UTP23 PUS7 WDR43 CCT8 RTKN RHOQ MRPL12 CCT7 FUOM ESM1 HSPA14 EOMES SNX10 GNG10 NUP155 ATP12A UTP11 RRP7A XRCC5 ARID5A LHFPL6 PLOD1 PSMB5 APEX1 MRPL3 MT1H DNAAF5 MTPAP RUVBL2 DLK2 VKORC1L1 LAP3 DHX33 NDUFA9 YARS1 NOP14 BEX5 CBS BYSL CTSW IGSF3 DHRS2 MTFR2 KLHL18 CARM1 DNAJA3 UCK2 RPL7L1 CDK6 RUVBL1 ASPH TIMM23 C8orf33 TIPIN SKA3 ATAD3B ADRM1 IL6 PTPRK LSM4 DCBLD1 LAS1L OAT RRP12 KCNK5 CD86 UPP1 DCUN1D5 RPS7 CD68 NR2F6 KCTD15 IL3 SFXN4 UBA1 PELO IRF8 MRPL49 PMPCA HMGA1 MMACHC CHPT1 ANTKMT ACD EFTUD2 TIMM44 EXOSC8 SEH1L WDR89 NXT1 CD83 ATP1B3 NTMT1 TMEM98 HSF5 CYB5A SLC19A1 BCAP29 CST3 LRRC20 PPA1 DFFA PMM2 GCNT1 SLC30A1 MTHFD2 MYOF TMED3 DYRK3 AMD1 GAD1 IFNG ALDH4A1 PSMC1 UBE2M ELP5 SCAMP3 MAPK6 MINDY3 HELLS ADAM7 PCNA NPRL3 RPS15 RAD54L SNU13 AEBP2 OSTC NOPCHAP1 UHRF1 PYCR1 KPNA4 PTS XRCC3 ZBTB32 TMEM41A SAP30 ORC1 MANF LTA CORO1B CDK2 IL5 NIFK PSMD3 PRPF19 RPL8 RRAD ENPP3 FASTKD2 MCM6 GALE DNAJB11 GSDME CASP3 GPR84 ERCC8 SRRT LAT2 FAM234B GATM ACOT7 BOP1 VDAC1 MYC TOMM34 HSD17B12 B4GALT4 CYREN FOXA3 UCHL3 PXYLP1 RPAP3 SLC25A3 TMEM97 PEX2 AIRIM PRMT5 MT1G ITPR1 CHRNA5 BCCIP DHRS7B ZNRD2 NME4 UBFD1 ACACA RBM28 DENND5A RPL36A GJB2 NFIL3 UTP4 CXCR5 PRXL2A SRP9 IVD TIMM8A BDH1 SLC1A5 NLN PARL EIF3B ZKSCAN2 SCN3A KLRD1 YIF1A SLC25A4 KYAT3 AARSD1 ADCY3 SLC37A3 TTC38 COPRS ADCY1 CBX6 E2F5 USP13 NFKBIA ATF3 STRAP FARSA PBK FAM241B PDIA5 GPT2 LSM12 RP9 CDK4 MRRF SENP5 CCDC6 LMNB2 IPO5 C9orf40 RMDN3 SLC39A3 PMAIP1 ETFA RBM39 TIPRL PIK3R2 TIMD4 MAPKAP1 SRPRA METTL16 CCT3 MT1E ACAT2 PCGF6 HOMER2 CXCL10 RPL36 GTF2F2 NGRN RHEBL1 FIGNL1 PRMT1 COA7 WDR12 IL3RA CTTN AURKB BCL2L1 LIN52 CD300A BLOC1S2 CEBPB NDUFAF2 CTNS SLC5A6 CMBL SLC35F2 RRP9 ATP6V0A2 HMBS CELSR3 IDH3A CDC25A SLC30A5 SIGLEC10 TXNDC5 SUPV3L1 CISH EXD2 GINS3 DHCR24 RAE1 RRM2 DDX21 UCHL5 ATF6 ETS2 UXT TTLL12 GCLM PRPF4 NPL ATP2A2 HSPA9 SHPK MMP25 SLC43A3 FAM216A DRAM1 SRP54 SAPCD2 HK2 VARS1 GTF2H3 RAP1GDS1 NOLC1 NHLRC2 PSMG3 DHRS3 UBE2D4 DOLPP1 RFC3 ALDH18A1 SREK1 NRIP3 PDSS1 RCL1 UBA5 STARD8 MORF4L2 CCL4L1 RABGGTB CCDC28B STAP1 AUH CCND2 MRPL42 NME1-NME2 POLA2 TNFSF14 SLC27A2 TOP1MT CHCHD3 PLEK RNLS IFI27 TMEM200A ACTN1 KLRG1 MTFR1 DNAJA4 LYAR SKP2 TIMM21 MRPL39 POLR1C DDX10 CYC1 MTFP1 TRAP1 IL12RB2 PAICS AK2 OLIG3 BTF3 LONP1 HSPD1 STEAP1 TMX2 MIIP NFS1 POLR3F ACY1 C17orf58 STARD3NL SLC25A26 ASMT RARS1 TSR1 PIGA AUNIP PRKDC MCOLN2 PNO1 AIF1 KIR2DL4 MRPL17 SCARB1 MVK STT3A FSCN1 CSNK2A1 PRDX3 EZH2 LMNA NIBAN2 MED8 DIAPH3 ATIC KHSRP NUP88 TST POLR2D CYB5D1 ODC1 STARD7 MIS18A CCT4 TRUB1 NAE1 AQP11 RPL6 MPP1 CKS1B PSMG1 RGS16 NPSR1 SLC26A6 ILF2 ACSL5 MPZL1 CSTF1 IKBIP ASNS RITA1 ZNF35 SLC25A22 SSRP1 TRMT11 BMS1 MTHFD1L ATG7 ME2 PCCB SLC7A1 FZD3 CCL3 GZMB
Column: 12977_2015_226_MOESM2_ESM.xlsx-2012-10-13-analysis_th17_illumi-Supplemental_Table_S2_Transcripts_down_regulated_in_Th17_versus_Th1_subsets

Genes (1206): XRN1 SGSM2 YPEL5 ELAPOR2 SELPLG F5 RGS2 DCAF11 FHIP2A GADD45G DMAP1 TMEM259 PPA2 ECI2 PTPRCAP TBC1D2 SLC8B1 EPS15 C1orf162 SLC9A9 CCNG2 RAB8B HAPLN3 STAT2 SEC62 APH1B YPEL3 UBE2Q2 WIPI2 SYNJ2 RIGI FYN TSPAN18 PKIA PPM1M EXO5 PSMA1 PRKCH PLA2G2D KAT6A AKAP13 DTWD2 RAB43 SEMA3E CREB3L3 CCDC191 TMUB2 ATM PIP4K2B TRAF5 USP36 DUSP22 SLC66A3 ATG2A GPR34 IRAG2 S1PR4 C14orf93 BTN3A2 AFF1 ABHD3 KLHL5 NADSYN1 MTSS1 R3HDM4 SASH3 CAMK2G AGO4 FIG4 CEP68 ZMYM1 ASB2 NEO1 EXOC7 CDC42SE1 DHRS12 CAT TMEM106B GLCCI1 FGF9 FKBP5 MYO18A BEX4 PRKACB GARRE1 MFHAS1 IL26 PHTF1 TP63 PDE7A CAPZB CTSB ZNF319 TRIM13 ZNF615 PDPR TNFSF13B GOLGA8B MBTD1 ZMYND11 HEBP2 RNF38 TP53INP1 METTL9 TJP3 RSRP1 MAP3K1 SLC5A8 PTPN12 TMEM80 MYO5A LRP5 SNTA1 BMF H1-10 CCDC66 IFFO1 FRAT1 NMT2 CBX7 IL17F PLEC LIME1 PARP4 AHNAK LRCH4 MYH4 ARSG BTN2A1 USP3 H2AC25 SLC35D2 CD44 OSBPL1A CNTNAP1 ZNF688 FAM241A ESYT1 SH3TC1 CAPS ZNF217 TGFBR2 BTD HDAC4 ARHGAP45 JAML H2AC6 BORCS6 WDR26 SYT11 STK10 SYNRG SENP7 OSTM1 RBMS1 PPM1B SDCBP JAZF1 DMC1 VPS13A P2RY11 HECA WBP1L FMC1 RGS18 ARMC12 OSBPL7 ZNF514 ZBTB4 S100A4 ZMAT3 CTSA CDKN1B WDFY1 LDOC1 MAU2 PPP4R1 D2HGDH DAZAP2 TOM1 SLFN5 MAT2B PPP1R12C CCDC146 MACROH2A1 SSH3 ELAPOR1 PNPLA7 EPHB6 ARSA WBP1 CDK19 SKAP1 SH3KBP1 TRIM8 SORL1 GLG1 WWC3 THBS3 HIVEP2 ARRDC5 NRIP1 POFUT1 FCAR EVI2A RGS1 LRRC37B TMEM219 SLC9A8 SRGN RAPGEF6 SLC35A1 ZNF83 PGAP3 GBP2 IFNAR2 METTL21A RAB31 S100PBP KIT WDR37 OGFR UCP2 APOBR TRRAP PPP2R5C MBD4 CTLA4 MCUB EFCAB14 C2CD5 SERINC5 NR3C2 AMY2A BTLA FBXO3 SPSB3 H2BC12 FKBP14 INPP5D SPN SAMD9L ERCC5 EVI2B CBFA2T2 KIFC2 NUCB2 MSC HLA-E ZFP36 ODF2L MFGE8 WNT5B ACP6 CALCOCO1 CYFIP2 RFNG ANKS1B FAM117A UBAC2 CRCP MEF2D CTSO CDKN2A TMX4 SRPK2 KLF13 APOA1 RCSD1 TAGLN SLC35G1 PHACTR2 EPG5 SHC1 SARAF CREBBP PPP1CB BAZ2B ZBP1 STXBP2 GRAP CIAO1 THRA BAK1 KRCC1 VAMP2 NUAK2 SLC67A1 RNF114 ARL4C RFFL GLRX GNAS PGGHG ESYT2 NUMA1 TNFRSF25 CHKB PRNP MAP4K4 KIF5C ZBTB16 RAB3IP CA5B SNAP29 LYSMD2 RBM33 TRIM69 JAK1 TC2N GABBR1 ATF7IP2 DUSP16 P4HTM SPSB2 ZNF277 ADD3 BCL11B P2RX7 SETDB2 MGAT4A APOL3 EML4 PNISR NSF CYTH1 CCDC92 ZNF358 NBPF3 PGM2L1 GGA2 LDLRAD4 ZNF483 PTPN2 SNX29 SYNJ1 ZNF224 ZNFX1 KIFAP3 ABCA7 ASF1A SMARCD3 ADHFE1 ARHGAP9 MAPK8IP3 PPARG MARF1 NBPF10 BSDC1 LY6H NPC1 ZNF652 DENR VCPIP1 RABGAP1 RYR1 SLC46A3 STAT1 STON1 H1-2 CHST12 TMEM120A ANK1 IGF2BP2 CHN1 MVB12B CCDC91 BIRC2 CRBN RAB5B RNASET2 RPS29 CLK4 HBP1 KBTBD11 ZNF302 STK4 OGA AUTS2 PBXIP1 IGFLR1 VAMP4 AK1 ZFP36L2 SPON1 MATN2 KLF12 SIRT5 UBA7 PAK2 ISCU METTL23 WIPF1 GLS CHRNA5 COP1 TMC6 GOLGA7 CAPN12 CASP4 RNF144B PNMA3 IL16 DEDD2 DPYD TRAK2 CRYGS GMFG NUB1 SLC25A51 SUN2 VIPR1 TMEM140 ATG16L1 TRIB2 ANO8 SPTY2D1 OFD1 PLEKHO2 ZNF362 ZSWIM8 PDCD6IP ZNF394 TENT5C H4C8 CRYL1 SMAD3 PLEKHG3 PLEKHF1 MAP3K4 GNRH1 ANO9 CLCF1 PAG1 PTEN CEP19 ANKRD28 BEX3 IL12RB1 STK38 KANSL1 WDR45 YPEL2 OCEL1 APPL2 TNRC6B TLE5 GNB5 SH3BGRL MIMS2 CDKN2C ZNF577 SUSD3 USP49 CRYZL1 ZNF682 WASHC5 RASGRP2 FCMR APBB3 DEF6 PATJ HABP4 RRAGB TTC21A WDR33 DYRK2 RALGDS HEATR5B IRF9 C2CD2 NKTR E2F2 AAK1 ARL16 ATP2B4 ALPP CASP1 PITPNM1 CBLN3 CTSF SBF1 TMEM71 EPB41 THADA ARL2BP ANKRD12 KLHL6 ARHGAP25 VEZF1 YIPF3 MBNL1 DIAPH1 TMEM17 OTUD1 TMEM267 ZNF69 CDC42SE2 SLC25A35 ATMIN AP1G2 HSD17B11 LUC7L3 FBXL16 CATSPER2 PLCD1 TMEM123 OMA1 ZYX FYCO1 ZNF493 TBC1D2B GALC ABCB1 TSPOAP1 ABTB1 SNRK IL17RD LPAR6 TMEM245 NPHP3 SPTLC1 CCSER2 CHURC1 CILK1 ALOX5 DGKA CLEC2B ARHGEF6 BIN3 CYB5D2 KDM5D CFAP74 ZBTB25 GSDMB CD53 KCNG1 MARK2 DPEP2 WBP2 HLF COG4 MYO1F PLCB2 SP140L CCBE1 ANKRD13A GPR68 IL6R SYNJ2BP XTBD1 LEP C1QTNF6 ZNF260 CD52 CLCC1 PLEKHA1 CEMIP2 MOAP1 SGSH ZNF75D ZGPAT PDCD4 ST6GALNAC6 IRF3 HYPK TDP1 MICAL1 CORO2A SBK1 TPRG1L CDC25B MVP CAST MPRIP PYROXD2 BIVM RIPK3 MAST3 CD6 CGGBP1 LMTK3 UBL3 ZNF559 RAX2 ITM2B RAP1GAP2 ADA CD96 NLRC5 PLEKHA2 KANK1 SCRN1 IL17RA NOA1 RBM5 IL22 LAX1 RB1CC1 VSIR RBM3 BAIAP2L2 HERPUD2 GDPD5 SH2D3C IL10RB DAAM1 GCSAM APPBP2 ANKRD13D ACAP2 PPP1R16B LY96 BTN3A3 MYCBP2 UBXN11 ITGB1 ZNF548 PLCL1 DECR1 ARHGAP12 PLPP6 SPTAN1 RUNX1 MBP LBH DDX51 EEIG1 CCL20 KATNIP ZNF211 PIK3IP1 TNIK ANGEL2 PNPLA2 MYOM2 ZFAND5 RNF103 CNPY4 IGBP1 RPS6KA3 NAAA FBXO11 CLN5 LTB ELOVL5 CRY1 ZNF160 CSAD FEZ2 CCDC9B CCNDBP1 TRIM52 NAPRT ANKDD1A TSPAN31 IDNK EHD1 IL15 ZZEF1 SP110 HSPA1L TBC1D10C CPQ EEPD1 TIAM1 CCPG1 ERP27 NRBP2 SPG11 DRC2 GIMAP2 WHAMM CERK SHISA5 DLEC1 HNRNPUL1 MAP1LC3B RNF146 L3MBTL3 PTPN4 PLCL2 WDR59 BTN3A1 PARP12 CAPN3 MPPE1 GBP1 PLA2G4B LSM14A TGFBI KLF11 PAFAH1B1 TPP1 RALGPS1 ATXN1 BRD1 GPR155 SOS1 CTSH TRANK1 FAM53B HMOX1 HERC1 FAM50B MCL1 IQGAP2 CCDC89 EPHA4 DBP CSGALNACT1 REEP5 GPR65 TMEM60 RSBN1 ACAP1 ATP2A3 DOCK11 NTRK2 SYTL1 TRADD RETREG1 COA8 SLC12A9 PRDM1 MXD4 OXR1 PHF11 IPCEF1 ECHDC2 ITGAL SLC16A5 GDPD3 SULT1A1 HACD4 PDE3B CD59 ZAP70 PRR5 CD69 INKA1 CTDSP2 DORIP1 ZFP36L1 EGLN3 TMEM119 DAPP1 CEP112 C2CD4B MALT1 PCYOX1 SMAD5 HNRNPU RENBP PPP1R2 PLCG1 CPNE3 CRTAP TSC22D3 ACACB EVL B3GALT4 CFLAR SLA KLF6 UBE2H DOCK8 GJC1 CACNA1I HACD1 LINGO4 UTRN GLB1 PSAP FAAH2 NABP1 NMU CYB561 ERAP2 NBPF11 CD28 RASGRP3 MGAT4B USP9X IKZF3 ZNF91 NEDD4L RRAS IDUA ULK1 ADAM23 OPTN N4BP2 ABHD8 ICA1 ARHGAP1 TSPAN32 CTDSP1 KDM5B LONRF3 LRP10 SELL LIPT1 NMRK1 COL5A1 AP1S2 KLHL3 TAF1C RIPOR2 MAN2B2 SSTR2 SLC27A1 VPS36 FOXO3 ZBED5 CTSS ARGLU1 ANKRD44 XPC MAP4K1 ZBTB24 TMEM63A ZNF792 CACNA2D4 TMEM116 LPIN2 KMT2A LPAR2 CREBRF ALOX5AP COMMD6 LPIN1 SLC35E1 MINDY1 USF1 SGK3 ATP8B2 ARHGEF18 HDHD2 ZNF786 PI16 APOLD1 IFNAR1 CCDC97 GORASP1 CAMTA1 IRF1 ALPK1 HELZ CAPN1 ZNF524 CD5 MOV10 UBASH3A MAF UBASH3B TRIM22 TDRD1 TRIB1 CHMP7 VPS4B LAPTM5 ABI1 TMEM204 IRS2 ZNF281 ATP11B ZNF486 NAGK PYHIN1 LHPP CLIP3 ZC2HC1A VAMP3 MCMDC2 KLHL22 ZNF345 CCR4 H2BC5 JMJD1C CORO7 OCIAD1 CLSTN1 NSG1 CDC14A FXYD7 BIN1 THEMIS STAM SERINC1 PLCH2 CBL VCF1 DIDO1 RNF166 GSTK1 SLC1A4 P2RY8 DIP2A MXD3 GPSM3 NTAN1 ARL6IP5 IL11RA XRCC2 NDRG3 RAB11FIP5 FUT7 MIGA1 AKNA PACS1 FXYD5 CDCA7 LCK GLIPR1 NR5A2 OTUB2 EVA1B LPXN DCP2 SLC44A2 TUBG2 TCF25 OSTF1 ATP6V0A1 RAB37 TKTL1 GABARAPL1 PCMTD1 NIPAL3 OSBPL2 NISCH KLHL42 BLK PRKCZ EIF4E3 WDR86 GAB3 TANK PLGLB1 HSD17B7 ARHGEF3 ARID4A IFNA10 TIPARP SIGIRR RNASEH2B RHBDL2 JSRP1 CMKLR2 TBCC ABHD17B EXOC1 PTPN13 MAN1B1 ISG20 SPOCK2 CNN2 PASK NFATC2IP TSHZ2 CES1 RERE RNF149 CRLF3 LEPROTL1 MAP3K5 CEP128 AKAP7 TUBGCP6 IL23R TXNIP TNFSF15 PIK3R1 MYO9B TMEM91 ERMAP KLHL24 PTBP3 FAM167A LIMS1 ANXA2R MFSD11 TIMP2 ELF1 MIGA2 HSH2D APOL2 TP53I13 RAPGEF3 BMPR2 TGIF1 LAYN DTX2 TOP2B NAP1L4 CCR6 APAF1 ZC3HAV1 P2RX4 GPR137B NPEPL1 NR2C1 ZNF33B GIMAP6 SHROOM4 AMT MCM8 UBXN6 SPSB1 TIMP1 ADGRG1 VPS28 EVC IL7R CYLD ITPKB CALHM2 ATP6V1G1 ABLIM1 CHST7 ABCG1 PPP6R2 CRADD CXXC5 LMBRD1 ATOSA MYD88 DGCR2 MYH9 DAZL DNAH1 H2BC21 SMARCA2 ICAM3 OGDH CLEC2D CELF2 ZNF831 PLD1 CALCOCO2 MLKL ARHGAP30 SLC16A10 SYTL2 KDSR CPEB3 ACSS1 POLR3GL AKIRIN2 DOCK9 TBXAS1 NLRP1 CLIC3 FCGBP HPGD GRIPAP1 DGLUCY LY9 ST6GALNAC1 DNAJC28 CREB1 ADA2 ITK ARL6IP1 NBPF14 APBB1IP GPRIN3 ANXA2 PCMTD2 SESN1 TRAT1 PAQR3 DGKQ FGD3 MIB1 CRIP2 DUSP19 TSC1 S100A13 MTRR ST3GAL5 SMCO4 C14orf132 TULP4 CYTH3 VHL FAM107B SMIM14 SLAMF6 TTC39C ANXA5 SYNE2 SIRPG ANKRD10 ITGB7 GALK2 CAMK4 DENND6A CSNK1G2 MIB2 NPC2 PRCP FLVCR2 RASSF7 SIDT2 MIS18BP1 TMEM191B PIM2 PRDM2 CD84 PHYKPL PHF21A HERC6 OGFRL1 SQSTM1 BLZF1 ZNF549 CD37 NDUFAF7 NR3C1 NLRP8 MTIF3 PGAP6 PLAAT4 RESF1 CITED2 RORC LRRN3 TMEM244 CAPRIN2 CCM2 ZDHHC11 ARHGAP4 RORA RNASEL USF2 FOXN2 ARHGAP15 ARHGEF1 SMAP1 CCDC28A GBP4 DMTF1 TNS3 RBL2 KCTD18 ZNF14 P2RY10 TMBIM1 PTPN22 AP1G1 ZBTB20 N4BP1 MRFAP1L1 LEMD3 GPR18 KLF2 KLRB1 RCBTB2 GPR15 EID2B BMAL1 TCIRG1 ARRDC2 TTLL3 FAM13B ALPK2 LGALS3 SH3PXD2A LGMN RFX7 ANAPC16 ANTXR2 CTAGE6 RTKN2 TOB1 RASSF2 ING4 EPSTI1 RIPK2 FLT3LG LILRB3 MXRA7 LMOD3 CD47 SLC35A5 TRAF3IP3 TXK NIBAN1 LEF1 LMO4 ZMIZ2 RGPD1 RASGRP1 CLDND1 SAMD9 WNK1 MYO7A CABLES2 C16orf86 BICRAL TNFSF8 FYB1 SIRAL2 MKNK2
Column: 12977_2015_226_MOESM1_ESM.xlsx-2012-10-13-analysis_th17_illumi-Supplemental_Table_S1_Transcripts_up_regulated_in_Th17_versus_Th1_subsets

Paper: PMC4676116
